Paper: PMC11943178
Gene lists read by software from the paper's tables and supplementary files (Rummagene). Names were converted to human gene symbols, whatever the organism studied; row order is not kept.

Column: ijms-26-02746.nxml-Table_3-Liver
Genes (10): COG7, EMILIN3, FLRT3, IGF2BP3, NEXN, NTRK2, RRBP1, SPAG16, TLE4, TRIM7

Column: ijms-26-02746.nxml-Table_6-Unnamed_2
Genes (7): ABCA13, DSCAM, KIF1A, NAV3, NOS2, PTK6, SDK1

Column: ijms-26-02746.nxml-Table_6-Unnamed_4
Genes (9): ACSM5, CDS1, DGKI, HS3ST2, MICU2, MLYCD, MYT1L, PRKAR1B, TOP1MT

Column: ijms-26-02746.nxml-Table_6-Unnamed_5
Genes (19): ATP8A2, CACNB2, CFAP46, CLDN10, CRELD2, DLGAP2, KCND3, LRRC8D, MBOAT2, NAV2, PARVB, PC, PPFIBP2, RGS17, SGF29, SLC26A2, SMURF1, SYT13, TTBK1

Column: ijms-26-02746.nxml-Table_7-Three_Tissues
Genes (8): BNIP3, COG3, COL4A4, DST, PITRM1, PTPRN2, STMN3, TAFA5

Column: ijms-26-02746.nxml-Table_7-Two_Tissues
Genes (43): ADARB2, AGAP1, ARHGEF37, ATP8A2, CBFA2T3, CDH4, CDX1, CLEC16A, CSF1R, DGKI, DIP2C, DNAH17, DNMT3A, DPP6, FOXK1, GTF3C1, HMGXB3, JAKMIP2, LEF1, MGAT5B, MGMT, MIPEP, MTUS2, NDUFA10, OSR1, PDE6A, PEPD, PFKP, PITRM1, PPARGC1B, PTPRN2, RADIL, RALGDS, SACS, SEPTIN9, SNX29, SORCS2, SPECC1, SYNPO, TCOF1, TRRAP, USP36, ZNHIT6

Column: ijms-26-02746.nxml-Table_7-Unnamed_2
Genes (14): ABCA13, ADARB2, CDH4, DCDC2C, FSTL4, GSE1, NAV3, NDUFA10, SACS, SHANK2, SHROOM2, SORCS2, TCERG1L, TPD52L2

Column: ijms-26-02746.nxml-Table_7-Unnamed_3
Genes (53): ABLIM3, AFAP1L1, ARID1B, AUTS2, C10orf90, CAMTA1, CDK5RAP2, CDYL2, CIITA, COG3, CRISPLD2, DLGAP2, DPP3, EPS8L3, HDAC4, HSPA12A, HTR4, INPP5D, IQCK, KCNJ2, KSR1, LNX2, LRRC8D, LUZP1, MACROH2A1, MAP2K3, MSI2, NDUFS6, NMNAT2, PCBP3, PDE1C, PHACTR3, PLCG2, PPFIBP2, PPP6R3, RGS12, SDK1, SLC12A7, SLC5A10, SLC7A1, SMURF1, SND1, ST18, STX18, SUN1, TAFA5, TBC1D1, TBC1D22A, TBC1D8, TTLL1, TXNDC11, USP10, WWOX
